Paper: PMC12523686
Gene lists read by software from the paper's tables and supplementary files (Rummagene). Names were converted to human gene symbols, whatever the organism studied; row order is not kept.

Column: aapm-15-4-163063.nxml-Table_3-Drug_Gene
Genes (7): ADRA2A ADRA2C CYP2A6 CYP2B6 CYP2C9 CYP3A4 UGT1A4
